Paper: PMC11669196
Source: Rummagene, which extracts columns of genes from supplementary tables. Genes are given as human symbols even where the study used another organism, and not in the table's order.

Column: DataSheet1.pdf-0-ABL1
Genes (11): ANKRD26 CALR CDKN2B BRAF CDKN2A ASXL1 BCOR BCORL1 ARID5B CBL ASXL2

Column: DataSheet1.pdf-0-CEBPA
Genes (11): DDX41 CEBPE CRLF2 CTCF EED ECT2L DNMT3A EP300 CSMD1 DHX15 CSF3R

Column: DataSheet1.pdf-0-ETNK1
Genes (11): IDH2 GATA3 IDH1 GATA2 GATA1 FLT3 IKZF1 FAT1 FBXW7 ETV6 EZH2

Column: DataSheet1.pdf-0-IL7R
Genes (11): KIT JAK2 KDM6A MYC JAK1 JAK3 KMT2A MPL MECOM KANSL1 KRAS

Column: DataSheet1.pdf-0-NF1
Genes (11): PTPN11 PAX5 PDGFRA PHF6 PDGFRB NPM1 NOTCH1 PIGA NRAS PPM1D PTEN

Column: DataSheet1.pdf-0-RAD21
Genes (11): RUNX1 RARA SF3B1 RAF1 SETD2 SMC1A SMC3 RB1 SMC2 SH2B3 SETBP1

Column: DataSheet1.pdf-0-SOS1
Genes (9): SRP72 SRSF2 ZRSR2 WT1 TP53 ZBTB7A TET2 U2AF1 STAG2

Column: DataSheet1.pdf-1-ABL1
Genes (7): BCL11B ALK ABL2 BCR CBFB CREBBP CBFA2T3

Column: DataSheet1.pdf-1-CRLF2
Genes (6): EPOR FGFR1 ERG ETV6 DUX4 EP300

Column: DataSheet1.pdf-1-FGFR2
Genes (7): HOXA9 HLF GATA2 FLT3 HOXA11 IKZF1 FGFR3

Column: DataSheet1.pdf-1-IL3
Genes (7): KMT2A LYN JAK2 JAK3 LMO2 LMO1 JAK1

Column: DataSheet1.pdf-1-MECOM
Genes (7): MYC NPM1 NUP214 MYB NTRK3 MLLT10 MEF2D

Column: DataSheet1.pdf-1-NUP98
Genes (7): PDGFRA P2RY8 PAX5 PML PDGFRB PBX1 NUTM1

Column: DataSheet1.pdf-1-PRDM16
Genes (7): RARA PTK2B RUNX1 RARB RARG RBM15 ROS1

Column: DataSheet1.pdf-1-SETD2
Genes (5): STIL TRA TP63 TAL1 TCF3

Column: DataSheet1.pdf-1-TLX3
Genes (5): SFPQ UBTF ZNF362 TYK2 ZNF384
